Paper: PMC5126427
Gene lists read by software from the paper's tables and supplementary files (Rummagene). Names were converted to human gene symbols, whatever the organism studied; row order is not kept.

Column: JIR2016-8519648.nxml--Protein
Caption: As it is shown in **Table 2**  Semiquantitation of protein samples analyzed in patients with ductal breast cancerN0 IOD (mean)N0 versus N1MMP-1MMP-3MMP-9TIMP-1UPAUPARPAI-1
Genes (5): TIMP1, MMP9, SERPINE1, MMP3, PLAUR
